Paper: PMC6764500
Gene lists read by software from the paper's tables and supplementary files (Rummagene). Names were converted to human gene symbols, whatever the organism studied; row order is not kept.

Column: ACN3-6-1748-s002.docx-0-Gene_ID
Caption: Table S1. 158 Differentially expressed genes (P‐value < 0.01; |fold change| ≥ 1.2) in ischemic stroke‐smokers (IS‐SM) versus ischemic stroke‐never smokers (IS‐NSM). Table S2. 100 Differentially expressed genes (P‐value < 0.01; |fold change| ≥ 1.2) in control‐smokers (C‐SM) versus control‐never smokers (C‐NSM). Table S3. Top functional pathways for regulated genes associated with IS‐SM when compared to IS‐NSM. Table S4. Top functional pathways for regulated genes associated with C‐SM compared to C‐NSM  Click here for additional data file
Genes (104): CCNC SLAMF1 BRCA1 H1-3 TRAT1 CCDC148 IL7R HIGD2A CD200R1 ZNF24 TSHZ2 VSIG1 MCEMP1 CCR4 GCNT4 TSSK3 ZNF792 GRK4 GPR35 ANG TERF2 NTN1 ASZ1 GLS SKOR2 ZNF3 KLK1 SNURF ZNF337 SLC39A8 KCNA3 HIVEP2 ZNF227 CEP97 SLC39A1 IGIP VPS13A HS3ST4 CD207 DUOXA1 SHH TMEM208 CASK NOCT TEX9 CD96 MIMS1 ICOS PRKCQ TCF7 COL8A2 SNRPN PREPL ZNF593 AKR7A2 OPRPN AOC2 CASP12 ZCCHC17 ITK IL32 EID3 DAP3 ZNF396 ZBTB45 CD3E SPAG4 AGAP6 RGCC SLC4A7 PGPEP1 GJD3 BCL11B ADSL CPA6 ZNF8 SIGLECL1 CCR8 C11orf96 AKT3 GBX1 HMGN2 DAO ZNF283 LXN SLC33A1 HP LEF1 STARD4 GALR2 MID1 H4C12 RFT1 MEIOSIN THEMIS LRRN3 TIGIT TEX13A C1GALT1C1 CDR2 CLDND1 GPR15 SACK1H OR2M2

Column: ACN3-6-1748-s002.docx-1-Gene_ID
Genes (69): LRRK2 TM2D2 GCNT4 PRKAR1A ICOS GTF2H3 KIR2DL4 VPS13A LY6E EIF2B3 APOL1 RPL29 ZNF845 TOR4A NSMCE3 RNASE2 RUNDC1 TRAPPC2L ZNF75A CACNG3 DCLRE1C VRK1 RPL13 ARL6 F11R SH2D1B PAK1 H1-2 INTS14 GUF1 SPINK6 CLDND1 ZNF716 SLF2 SNRPD1 EGLN1 RAB44 LRRD1 FMN1 LAMTOR4 MAN1A1 ADGRE3 UBN1 TNFRSF10D APAF1 PAICS CCDC112 LRRN3 KIR3DL1 CD46 H4C2 H4C3 LPAR6 RAB11FIP1 GPR15 H1-3 DNAJC3 CNTN6 IL2RA DAP3 MSL1 MME SDC4 LRRC4 TNFSF8 C10orf120 SPAG9 OARD1 IFI27L2
